Paper: PMC4251039
Gene lists read by software from the paper's tables and supplementary files (Rummagene). Names were converted to human gene symbols, whatever the organism studied; row order is not kept.

Column: 1471-2105-15-S11-S11-S1.doc-2-T0_1
Caption: Salmonella PFGE dataset, as compared to the other two topic model-derived clustering methods (Table S**1**)  Additional file 1  Click here for file
Genes (37): ACSL5, ADGRF5, ANKRD44, ARRB1, BTBD9, C4BPB, CD74, CELF2, COL4A4, CPM, CREBRF, CYSLTR1, FAM78A, FMO5, GALM, ICA1, ITGAL, LMO3, MXD4, MYO1G, NKX2-1, PAG1, PARM1, RAB27A, RASAL3, RBKS, RFTN1, RPS6KA2, SCARF1, SLC60A1, STAT4, STK32A, TLR10, VASH1, ZAP70, ZBTB20, ZMAT1

Column: 1471-2105-15-S11-S11-S1.doc-2-T1_1
Caption: Salmonella PFGE dataset, as compared to the other two topic model-derived clustering methods (Table S**1**)  Additional file 1  Click here for file
Genes (46): ACAT2, ACTL6A, AHCY, ATP1B3, ATP5MC3, BIRC5, C15orf61, C1QBP, COX5A, CSE1L, DGUOK, DKC1, DYNLL1, EHBP1, FAM162A, FXR1, GLRX3, GPD2, HNRNPC, KPNA4, KRT5, KRT6A, MFN1, MRPL47, NDUFB4, ORC5, PARL, PERP, POLD2, PRC1, PSMD14, RCN2, RNF7, RYK, SERPINB5, SLIRP, SNRPB, SNRPG, STRAP, TMTC3, TPX2, TUBB4B, UNG, VDAC2, VTA1, ZNF639
